Source: Rummagene, which extracts columns of genes from supplementary tables. Genes are given as human symbols even where the study used another organism, and not in the table's order.

Genes (6): ARL4D, CAVIN2, DUSP1, MMP28, P3H2, TENT5B
Column: 18_2024_5562_MOESM8_ESM.docx-11-Gene; 18_2024_5562_MOESM8_ESM.docx-12-Gene

Paper: PMC11747065
